Gene lists read by software from the paper's tables and supplementary files (Rummagene). Names were converted to human gene symbols, whatever the organism studied; row order is not kept.

Genes (26): CD28, NT5E, PDCD1, CD27, PVRIG, CD40, TNFRSF4, VSIR, BTN3A1, TNFRSF11A, TNFRSF12A, CD200R1, LAG3, BTN2A1, TNFRSF18, TNFRSF9, KLRC1, TIGIT, VTCN1, TNFRSF14, SIRPA, CD226, HAVCR2, LTBR, CTLA4, ICOS
Column: 44161_2024_563_MOESM3_ESM.xlsx-Supplementary_Table_5-Supplementary_Table_5_Human_immune_checkpoint_gene_pairs_incorporated_into_ligand-receptor_interaction_model

Genes (32): TNFSF14, TNFSF9, NECTIN2, ENTPD1, NECTIN3, LTA, TNFSF11, IGSF11, CLEC4G, CD70, CD80, FGL1, BTLA, CD47, TNFSF18, HLA-E, CEACAM1, LTB, SNCA, PDCD1LG2, ICOSLG, NECTIN4, TNFSF4, CD40LG, LGALS3, TNFSF12, CD200, PVR, LGALS9, HMGB1, CD274, CD86
Column: 44161_2024_563_MOESM3_ESM.xlsx-Supplementary_Table_5-Unnamed_1

Genes (22): CD4, IL2, IL7R, CCR5, PTPRC, CCR7, CD19, CXCR5, TBX21, B3GAT1, CD27, LAG3, CD14, CD38, CD69, MRC1, NCAM1, IL3RA, ICOS, FCGR1A, ITGAE, CEACAM8
Column: 44161_2024_563_MOESM3_ESM.xlsx-Supplementary_Table_12-Unnamed_1

Genes (58): FGL1, ENTPD1, HLA-E, BTN2A1, HAVCR2, HMGB1, ICOSLG, LTBR, SNCA, BTLA, TNFSF4, TNFSF12, CLEC4G, CTLA4, CD200, TNFSF9, CD274, TNFRSF9, CEACAM1, TNFSF14, TNFRSF14, NECTIN4, LGALS3, LGALS9, LTA, PDCD1, CD226, VSIR, TNFRSF4, NT5E, KLRC1, PVRIG, CD47, SIRPA, CD27, TNFSF18, LAG3, BTN3A1, PDCD1LG2, TNFSF11, IGSF11, CD86, CD80, TNFRSF12A, CD200R1, TIGIT, ICOS, CD40, NECTIN3, LTB, CD40LG, TNFRSF11A, CD28, VTCN1, CD70, NECTIN2, PVR, TNFRSF18
Column: 44161_2024_563_MOESM4_ESM.xlsx-Figure1D-Gene; 44161_2024_563_MOESM13_ESM.xlsx-FigureE2D-Gene; 44161_2024_563_MOESM13_ESM.xlsx-FigureE2D-Gene_1

Genes (53): IL2RB, RORA, IRF9, IL2RA, IFNG, TBX21, LGALS1, TNFRSF4, CD58, ZBTB7B, IL9R, FOXP3, GZMH, GNLY, CCL4, PRF1, LATS1, KLRB1, LAIR2, CCL5, CRTAM, GZMK, ISG15, PRDM1, KLRK1, CCR7, GZMA, IL7R, CXCR6, ITGA1, IL18R1, DPP4, LEF1, RGCC, SELL, KIR2DL3, CXCR3, CD27, B3GAT1, RUNX3, NELL2, LYAR, CD28, TIMP1, CCR4, CD69, IL23R, TCF7, ENTPD1, GZMB, CD96, KLRG1, RGS1
Column: 44161_2024_563_MOESM12_ESM.xlsx-FigureE1B-Gene

Genes (40): GZMK, CCL5, SELL, PRDM1, KLRG1, B3GAT1, GIMAP4, SOX13, ZBTB16, GNLY, CD160, NCOR2, KLRD1, NELL2, CST7, FOXP3, S1PR1, SLAMF7, CXCR6, LGALS1, CD3D, CD99, DPP4, CCR7, CCR9, TCF7, PRF1, NKG7, CD3G, SLC4A10, CD3E, IL2RA, CCR5, KLRB1, PTMS, TNF, CX3CR1, ZNF683, GZMH, GZMB
Column: 44161_2024_563_MOESM12_ESM.xlsx-FigureE1C-Gene

Genes (23): NKG7, SELL, CD96, RUNX3, ZBTB7B, IL7R, B3GAT1, IL32, CD58, CD69, KLRK1, GZMK, KIR2DL3, FOXP3, IL2RA, CCR7, TBX21, LYAR, CCL5, GZMB, PRDM1, GZMA, LATS1
Column: 44161_2024_563_MOESM12_ESM.xlsx-FigureE1D-Gene

Genes (19): CD37, JCHAIN, EBF1, IKZF3, CD24, SOX4, AIM2, PAX5, CD19, CR2, CD79A, MS4A1, CD27, TFEC, MZB1, CD79B, ISG15, TCL1A, SOX5
Column: 44161_2024_563_MOESM12_ESM.xlsx-FigureE1E-Gene

Genes (27): RELB, CD163, MPO, CLEC4C, CCR2, HLA-DRB1, CD1C, CCR7, ITGAM, FCGR3A, SOCS2, AXL, CD14, MRC1, CLEC9A, FABP5, LYZ, SIGLEC6, SPP1, CD68, IL4I1, PLIN2, LY6E, ITGAX, FSCN1, TLR8, TREM2
Column: 44161_2024_563_MOESM12_ESM.xlsx-FigureE1F-Gene

Genes (35): AHR, IL1R1, CD52, IL17RA, GZMB, FCGR3A, FGFBP2, NFIL3, PTGDS, NCR2, KLRG1, ITGA6, KLRD1, PRF1, NCAM1, KLRB1, GZMK, PTGDR2, HOPX, TBX21, CCL4, NCR3, IL7R, NRP1, KLRC1, CXCR3, B3GAT1, NCR1, THEMIS, GATA3, ISG15, RORA, TNFRSF9, RORC, IGF2R
Column: 44161_2024_563_MOESM12_ESM.xlsx-FigureE1G-Gene

Genes (52): SLC4A10, CLEC3B, IL7R, GZMK, CD4, TAGLN, CD19, MYH11, KLRC1, CD68, NCR1, CYGB, CCR6, GZMB, ITGAX, CD8B, CD8A, PLIN2, CD79A, NKG7, SERPING1, NCAM1, CCR9, CXCR5, CD3D, FOXP3, CD14, IL1R1, TNF, MKI67, PECAM1, CCR7, FCGR3A, IFNG, CNN1, TREM2, MYH10, CD3E, CD3G, CDH5, SELL, CCL5, DCN, DPP4, ACTA2, TPM2, LYZ, RORC, KLRD1, VWF, COL1A1, MS4A1
Column: 44161_2024_563_MOESM13_ESM.xlsx-FigureE2C-Unnamed_0

Genes (16): HLA-E, CD27, LGALS3, KLRC1, CD40LG, PVRIG, CD28, LGALS9, TNFRSF14, CD47, ICOS, LTB, HMGB1, CD226, BTN3A1, LTA
Column: 44161_2024_563_MOESM20_ESM.xlsx-FigureE9A-Gene

Paper: PMC11634783
